Source: Rummagene, which extracts columns of genes from supplementary tables. Genes are given as human symbols even where the study used another organism, and not in the table's order.

Genes (39): MVP, XPO5, FASN, SLC3A2, MAPK1, PAICS, TGM2, GPX2, RUVBL1, PSMB6, BST2, OAS3, PPP1CA, PTPN6, ATIC, TRIM25, PKM, STAT3, JAK1, RAN, KPNA2, SFRP1, RACK1, STK38, LARP1, PRMT5, FAM169A, EIF4E, XRCC5, PFKP, RSL1D1, EIF2A, TOMM34, ADAM9, CAD, SLC7A5, MPRIP, RANBP2, EEF1G
Column: Table1.xls-Figure_3-D

Genes (7): IGFBP3, ST13, APOA1, PEBP1, CDH1, SFN, TIMP2
Column: Table1.xls-Figure_3-E

Paper: PMC11750861
